Paper: PMC8966338
Gene lists read by software from the paper's tables and supplementary files (Rummagene). Names were converted to human gene symbols, whatever the organism studied; row order is not kept.

Column: 12957_2022_Article_2543.nxml--Symbol
Caption: negatively correlated with B cell, macrophage, myeloid dendritic cell, and CD4+ T cell infiltration; CDCA**5**  The analysis of the correlation between immune cell infiltration and hub gene expression level in LUAD patientsAURKBCCNB2CDC20CDCA5CDCA8CENPFKNTC1
Genes (7): KNTC1 CCNB2 CDCA5 CDC20 AURKB CDCA8 CENPF
